Paper: PMC6058659
Source: Rummagene, which extracts columns of genes from supplementary tables. Genes are given as human symbols even where the study used another organism, and not in the table's order.

Column: zgfazz-21-7-503.nxml--Gene
Caption: 以Trizol试剂提取RNA，总RNA经2%琼脂糖凝胶电泳，紫外线下观察RNA片段完整性。应用TaKaRa逆转录试剂盒将RNA逆转录成cDNA，采用SYBR GreenPCR Master Mix（ABI）试剂盒和ABI 7500 RT-PCR仪器进行分析。反应条件为：95 ℃ 10 min预变性，60 ℃ 1 min退火和延伸。采用2-△△CT法分析基因相对表达差异，各基因引物序列见**表 1**  RT-PCR引物序列Real-time primersEGFRCXCR4CXCL12MMP-2MMP-9GAPDH
Genes (6): CXCL12, CXCR4, EGFR, GAPDH, MMP2, MMP9
